Paper: PMC3123619
Gene lists read by software from the paper's tables and supplementary files (Rummagene). Names were converted to human gene symbols, whatever the organism studied; row order is not kept.

Column: 1477-5956-9-29-S1.DOC-0-Gene_Name
Caption: were cut and analyzed by mass-spectrometry. LC-ESI-MS/MS analysis identified 37 different proteins with a **1**  Additional file 1Protein spots identified by LC-ESI-MS/MS from FFPE extracts separated by the gel-based approach  Click here for file
Genes (37): PRSS3, H2AC18, DPT, H2BC5, HBB, DLST, PSMA5, ACTA2, APOA4, ERP44, GAPDH, TUBB, YWHAZ, ATP5F1A, ATP5F1B, TF, PRKAR2A, PRDX5, H4C1, HSPB1, S100A11, PVALB, FLG2, MIF, SERPINA1, MYL6, TUBA1B, HBA1, HDHD3, HRNR, UBE2N, TTR, CUTA, EIF6, YWHAQ, PPIA, TPI1

Column: 1477-5956-9-29-S2.DOC-0-Gene_Name
Caption: + TCA/Acetone (n = 3) and the SDS-Out samples (n = 3) (additional file **2**)  Additional file 2Protein spots identified by LC-ESI-MS/MS from FFPE extracts separated by gel-free approaches with probability over 95%  Click here for file
Genes (93): TUBA1B, EZR, RPSA, SUCLG2, ACADVL, HNRNPK, IDH2, PARK7, TUFM, H4C1, FTL, OGN, HSP90AB1, HSPA1A, HSPD1, DECR1, PRDX5, HSPA9, ALB, PRDX3, PDHB, MT-CO2, ETFA, HSPA8, HDHD3, SPR, TG, CYC1, UBA1, GLUD1, HBA1, COX6B1, COX5A, PGK1, SERPINA1, H2BC5, KRT10, ACTB, PEBP1, ALDH5A1, TPI1, FBP1, HBB, PGAM1, DLST, ATP5PF, ENO1, MDH2, ATP5MG, PHB2, HSPE1, GOT2, RPLP0, IDH3A, ATP5PO, UQCRC1, ACO2, GAPDH, TPP1, HSD17B10, PTH, HSD17B8, CYCS, ATP5F1A, CALM1, HADHA, GSTP1, ATP5MF, H3-3A, TKT, ANXA5, PRDX2, SFXN3, CS, PPIA, KRT9, ATP5F1B, PKM, VDAC2, CTSD, VDAC1, GPI, PHB1, APOA1, UQCRC2, TUBB, KRT1, PRELP, ETFB, HSPB1, VIM, H2AC4, ACAT1

Column: 1477-5956-9-29.nxml--Gene_Name
Caption: + TCA/Acetone (n = 3) and the SDS-Out samples (n = 3) (additional file **2**)  Protein spots identified by LC-ESI-MS/MS from FFPE extracts separated by the SDS-out + TCA/Acetone gel-free approach with probability over 95%YWHAQYWHAZMRPL39RPL7APRTAK2AKR7A2CTSGALDOAFHLGALS3BPDKFZp762E193GNB2L1HSP90AA1IGKCDCXRCAPGTIMM8ANNTNDUFS3PCBP1PFN1NPEPPSSFXN1TALDO1HADHBRPS27A
Genes (25): FH, TALDO1, RPL7, PFN1, HADHB, RACK1, YWHAQ, NPEPPS, MRPL39, CTSG, LGALS3BP, AKR7A2, ALDOA, DCXR, NNT, SFXN1, HSP90AA1, NDUFS3, TIMM8A, RPS27A, CAPG, YWHAZ, AK2, APRT, PCBP1
